Source: Rummagene, which extracts columns of genes from supplementary tables. Genes are given as human symbols even where the study used another organism, and not in the table's order.

Genes (18): CDK2, CHEK1, DYRK3, EPHA2, FGFR1, INSR, JAK2, KDR, LCK, MAP4K4, MAPK8, MAPKAPK2, MINK1, PDK1, SRC, STK26, TAOK2, TNIK
Column: 10637_2023_1350_MOESM1_ESM.docx-2-Targets
Caption: Karpas 299, NCI-H**1**  Supplementary Material 1

Paper: PMC10140010
